Paper: PMC4688237
Source: Rummagene, which extracts columns of genes from supplementary tables. Genes are given as human symbols even where the study used another organism, and not in the table's order.

Column: v1.xml-Table_1-Protein
Genes (10): APEX1 ERCC2 ERCC3 MSH2 MSH6 NTHL1 OGG1 PMS2 UNG XPC
